Paper: PMC12786087
Gene lists read by software from the paper's tables and supplementary files (Rummagene). Names were converted to human gene symbols, whatever the organism studied; row order is not kept.

Column: ijms-27-00172.nxml-Table_2-Gene
Genes (22): CSF2 CXCL8 DEFB1 GDF15 IFNG IL10 IL13 IL17A IL1B IL2 IL21 IL4 IL5 IL6 MPO MYD88 NFKB1 NOD1 TLR10 TLR2 TLR4 TNF
